Gene lists read by software from the paper's tables and supplementary files (Rummagene). Names were converted to human gene symbols, whatever the organism studied; row order is not kept.

Genes (5): CD69 CD4 TNFRSF11A CD80 CD8A
Column: 12891_2016_Article_1315.nxml--Peptide_protein_target
Caption: Single cell suspensions for flow cytometry were prepared from bone marrow as previously described [**1**]  Antibody tableM-CSFRCD11bCD8CD4CD69CD11cMHC IICD80RANK

Paper: PMC5103594
